Paper: PMC11446547
Gene lists read by software from the paper's tables and supplementary files (Rummagene). Names were converted to human gene symbols, whatever the organism studied; row order is not kept.

Column: elife-89705-fig1-data1.xlsx-RBMX_targets-external_gene_name
Genes (234): A4GALT ABCC5 ABHD6 ABLIM3 ACIN1 ACOX1 ACTR3B ACYP1 ADAM15 ALDH3A2 ALMS1 ANKRD49 ANTXR1 AP4E1 ARFIP1 ARHGAP26 ASPM ASRGL1 ATP11C ATRX AXIN1 BRD1 C5orf22 C6orf89 CALCOCO1 CAMK2G CASK CBY1 CCNL2 CD40 CD44 CDH24 CDK11A CDV3 CEP57L1 CEP63 CFLAR CHD3 CHKB CLK1 COL8A1 CREBZF CTNNBIP1 CTSC DEPDC1 DGKA DMKN DMTN DNASE1L1 DOCK9 DPF1 E2F8 ECHDC2 EEF1AKMT3 ESCO1 ETAA1 EXO5 EXOC7 FAM135A FAM86B1 FASTKD3 FBXO38 FN1 FNIP2 FYRD1 GALE GDPD5 GGT1 GLIS3 GLYCTK GPR108 GPR157 GRAMD1A GXYLT1 HEXIM2 HINT2 HMMR HPS1 ING3 ING4 IQCB1 ISOC2 ITSN2 JPT2 KAT2A KAT6A KAT6B KCNQ3 KIAA1217 KLHL2 KLHL5 KRABD2 LAMA1 LATS1 LETMD1 LIMD1 LIMS2 LMO7 LPIN3 LRIF1 LRR1 LRRC8E LRRFIP1 MACROH2A1 MANBA MANBAL MAP4K4 MAZ MBD1 MBNL3 METTL6 MIPOL1 MKI67 MPPE1 MSLN MTA1 MTERF1 MYO18A N4BP2L2 NASP NAT1 NCOR1 NFAT5 NHERF2 NIN NLRX1 NPR2 NSD1 NUDT7 NXT2 OCEL1 ODF2L OGFOD3 PBX1 PCDHGC3 PDIK1L PFN2 PGGHG PI4KB PICALM PIGX PMS1 PPDPF PPM1M PPP1R35 PRKAG1 PSPH PTPN13 RAPH1 RBM41 REV3L RFX3 RIF1 RNFT1 S100A4 SAP130 SAT1 SAT2 SAYSD1 SCAF11 SCRIB SEC16A SEC22C SGO1 SHLD2 SHROOM2 SIX5 SLC25A19 SLC25A22 SLC25A26 SLC25A44 SLC29A1 SLC2A8 SLC35A3 SLC35D4 SLC35E2B SPDL1 SPTAN1 SRD5A1 SS18 ST3GAL2 STAT6 STEAP3 STK36 STK4 STX3 SUPT5H SYTL2 TAF1C TANGO2 TAPT1 TARBP2 TCF25 TEP1 TFDP2 TFPI THAP5 TIRAP TLR6 TMEM128 TMUB2 TNC TNFSF12 TRA2A TRAPPC2 TRIQK U2AF1L4 UBE2A UBE2J2 UBXN11 ULK3 UPP1 UQCC6 WDR19 WDR90 WHAMM ZBTB21 ZDHHC3 ZNF133 ZNF142 ZNF195 ZNF211 ZNF248 ZNF260 ZNF347 ZNF615 ZNF638 ZNF641 ZNF655 ZNF782 ZNF800 ZNF84 ZNF860 ZSCAN26

Column: elife-89705-fig2-data1.xlsx-RBMX_targets-external_gene_name
Genes (122): ABHD6 ACOX1 ASPM ATRX C5orf22 C6orf89 CAMK2G CBY1 CD40 CDK11A CDV3 CEP63 CHKB CLK1 CTSC DEPDC1 DGKA DMKN DMTN ESCO1 ETAA1 EXOC7 FAM135A FAM86B1 FASTKD3 FBXO38 FNIP2 FYRD1 GALE GGT1 GPR108 GPR157 GRAMD1A HEXIM2 HPS1 ING4 IQCB1 ISOC2 ITSN2 KAT2A KAT6A KAT6B KLHL2 KLHL5 KRABD2 LRIF1 LRR1 LRRC8E LRRFIP1 MANBAL MAP4K4 MBD1 METTL6 MIPOL1 MKI67 MTA1 MTERF1 N4BP2L2 NASP NAT1 NCOR1 NFAT5 NIN NLRX1 NSD1 NUDT7 ODF2L OGFOD3 PFN2 PI4KB PICALM PPM1M PRKAG1 RAPH1 RBM41 REV3L RFX3 RIF1 RNFT1 S100A4 SAP130 SAT1 SAT2 SAYSD1 SCAF11 SCRIB SEC16A SGO1 SHLD2 SIX5 SLC25A44 SLC2A8 SLC35D4 SLC35E2B SPTAN1 SRD5A1 SS18 STAT6 STEAP3 STK36 STK4 SUPT5H TEP1 TIRAP TNC TRIQK U2AF1L4 UBXN11 ULK3 UPP1 WDR19 ZBTB21 ZDHHC3 ZNF133 ZNF248 ZNF260 ZNF638 ZNF655 ZNF782 ZNF800 ZNF84 ZSCAN26

Column: elife-89705-fig4-data1.xlsx-RBMX_targets-external_gene_name
Genes (123): ABHD6 ACOX1 ALMS1 ASPM ATRX C5orf22 C6orf89 CAMK2G CBY1 CD40 CDK11A CDV3 CEP63 CHKB CLK1 CTSC DEPDC1 DGKA DMKN DMTN ESCO1 ETAA1 EXOC7 FAM135A FAM86B1 FASTKD3 FBXO38 FNIP2 FYRD1 GALE GGT1 GPR108 GPR157 GRAMD1A HEXIM2 HPS1 ING4 IQCB1 ISOC2 ITSN2 KAT2A KAT6A KAT6B KLHL2 KLHL5 KRABD2 LRIF1 LRR1 LRRC8E LRRFIP1 MANBAL MAP4K4 MBD1 METTL6 MIPOL1 MKI67 MTA1 MTERF1 N4BP2L2 NASP NAT1 NCOR1 NFAT5 NIN NLRX1 NSD1 NUDT7 ODF2L OGFOD3 PFN2 PI4KB PICALM PPM1M PRKAG1 RAPH1 RBM41 REV3L RFX3 RIF1 RNFT1 S100A4 SAP130 SAT1 SAT2 SAYSD1 SCAF11 SCRIB SEC16A SGO1 SHLD2 SIX5 SLC25A44 SLC2A8 SLC35D4 SLC35E2B SPTAN1 SRD5A1 SS18 STAT6 STEAP3 STK36 STK4 SUPT5H TEP1 TIRAP TNC TRIQK U2AF1L4 UBXN11 ULK3 UPP1 WDR19 ZBTB21 ZDHHC3 ZNF133 ZNF248 ZNF260 ZNF638 ZNF655 ZNF782 ZNF800 ZNF84 ZSCAN26
